Gene lists read by software from the paper's tables and supplementary files (Rummagene). Names were converted to human gene symbols, whatever the organism studied; row order is not kept.

Genes (336): ABCE1 ABHD6 ACAT2 ACOT7 ACP2 ACTN2 ADAMTS8 ADCY5 AFG3L2 AGK AGO3 AK2 AKAP13 AKR1B1 AKR1C1 ALDH7A1 ALKBH3 ALMS1 ALOX15 ALYREF AMPD3 AMY2B ANOS1 ANXA3 AOC3 APLP2 APOA2 ARHGAP20 ARHGAP24 ARHGEF15 ARPC5 ASAH2 ASGR1 ATP1A3 ATP1B1 ATP2A1 ATP2B1 BDH1 BNIP2 BPIFA2 C1QB C1R C1orf56 C4B C5orf46 CA3 CACYBP CAMK2B CAPG CASP3 CAST CBX3 CC2D2A CCDC126 CCL21 CCS CD40LG CD84 CDH17 CDH23 CDH3 CELF1 CELSR1 CGREF1 CHAD CHAF1B CHMP2A CHPF CHRDL1 CIC CIDEB CLNS1A COL12A1 COL1A1 COLEC12 COMMD3 COMT COPB2 COPS7A COPS7B COX4I1 CR1 CR2 CRIP2 CRISPLD1 CSNK2B CSTF2 CTSW CXCL5 CYB5B DAZAP1 DBI DDT DDX1 DDX21 DEK DGKK DHH DHRS1 DHX15 DNAJB2 DNASE1 DNM3 DNPH1 DPP3 DTYMK DUT ECHDC2 EFHD2 EFTUD2 EIF3G EIF3M EIF4A3 EIF4EBP1 EMD ENOSF1 ENPP1 ENTPD5 ERAP1 FAHD2A FAT2 FBXO2 FEN1 FGFBP2 FH FKBP1A FLNB FLNC FLOT1 FURIN FUT8 GALNT16 GCAT GCC2 GM2A GMPPA GNMT GPD2 GPI GRIA2 GUK1 GXYLT1 HAGH HARS1 HBM HDLBP HGD HLA-DRA HNRNPA0 HNRNPAB HNRNPDL HNRNPH3 HPD HSPE1 HSPH1 IMPA1 INHBB IPO4 ISYNA1 ITGAE ITGAL ITIH2 ITIH3 JAG2 KHK KLHL9 KRT7 KYNU LACRT LANCL2 LDHAL6B LGMN LMNA LPP LSM11 LTBP2 LTBP3 LYPLAL1 MAMDC2 MAN1A2 MAN1C1 MAP2K3 MAPRE1 MB MBP MBTPS1 MCCC1 MCTS2 MEP1A MEP1B MINDY1 MOB1B MTAP MYG1 MYH4 MYL4 MYT1L NAA50 NAPRT NBAS NDUFV1 NELL2 NIPSNAP1 NMT1 NOTCH4 NRK NSFL1C NT5E NTRK1 NUP214 OPTN OR6F1 OXCT2 PACSIN3 PAFAH1B1 PAX6 PCDH17 PCDH19 PCDH7 PCDH9 PCDHB16 PDCD11 PDLIM7 PDXP PEBP1 PECAM1 PEX5 PFN2 PGLS PGM2L1 PGRMC2 PHACTR1 PHB1 PHF19 PHGDH PITPNB PLIN2 PLIN4 PLP1 PMM2 PNLIP PNLIPRP2 PNP POR PPA1 PPID PPME1 PRDX1 PRMT1 PRPF8 PRPSAP2 PRR35 PSIP1 PVALB PWP1 PYGB QDPR RAB3GAP1 RAB6B RAD50 RASA3 RBBP4 RBM8A RCC1 RFESD RFX7 RILP RMDN3 RNPS1 RPL10A RPL11 RPL18 RPL19 RPL27 RPL27A RPL37A RPS6 RRM1 RTRAF RUNDC3A S100B SAMHD1 SAR1B SCGB2A1 SCLY SCUBE1 SDHB SEMA3A SERBP1 SERPINA1 SH3BGRL SHMT2 SLC12A9 SLC2A1 SMAD4 SMC1B SNRPD3 SQSTM1 SRSF1 SRSF2 SRSF5 SSR4 STAM STK4 STRAP SUCLA2 SUPT5H SYN1 TAGLN TARS1 TFG TFRC THOP1 TIMM13 TMC1 TMED10 TNNC1 TOM1 TOM1L2 TPD52 TPD52L2 TRA2B TUBB3 UBE2L3 UCHL5 UPP1 USP24 USP9X VDAC3 VSNL1 VSX2 WBP2 WDR91 XPNPEP2 YBX2 ZFAND2A
Column: Table4.xlsx-ZLQ_vs_ZC_DEPs_annotation-Gene

Genes (58): ACAT1 ACO1 ADSS2 ALYREF AMPD3 ANXA3 APOA2 C1QBP C4B CAPG CASP3 CD8A CSTF2 CTSW DCXR EIF3G EIF4EBP1 ETFA ETFB FAM114A2 FEN1 FLNC FUT8 GM2A GRHPR GRIA2 HINT1 HNRNPAB HPD INHBB IPO4 ITIH3 LGALSL LIMS1 MAMDC2 MCMDC2 MTPN NAPRT PACSIN3 PDCD11 PITPNB PROCR RNPS1 RPL18A RPL19 SHMT2 SORD SRSF1 SRSF5 STAT1 SUPT5H TBCB TGFB1I1 TNNT3 TPD52 TPD52L2 TXNDC17 UBR5
Column: Table5.xlsx-ZLH_vs_ZLQ_DEPs_annotation-Gene

Paper: PMC12521249
